Paper: PMC7406569
Gene lists read by software from the paper's tables and supplementary files (Rummagene). Names were converted to human gene symbols, whatever the organism studied; row order is not kept.

Column: fonc-10-00882.nxml--LRP_isotype
Caption: LRP1/CD91/A2MR, LRP1B, LRP2/megalin/GP330, LRP3, LRP4/MEGF7, LRP5, LRP6, LRP8/ApoER2, LRP10/LRP9, LRP11/SorLA LRP12/ST7, and LRAD3 (see **Table 1**)  The 14 members of the low-density lipoprotein receptor family and their involvement in breast cancerLDLRVLDL-R (type II)LRAD3LRP1LRP1BLRP2LRP3LRP4LRP5LRP6LRP8LRP10LRP11LRP12
Genes (14): LDLR LDLRAD3 LRP1 LRP10 LRP11 LRP12 LRP1B LRP2 LRP3 LRP4 LRP5 LRP6 LRP8 VLDLR
